Paper: PMC2992050
Source: Rummagene, which extracts columns of genes from supplementary tables. Genes are given as human symbols even where the study used another organism, and not in the table's order.

Column: v1.xml-Table_1-Unnamed_0
Genes (7): ROBO1 ROBO2 ROBO3 ROBO4 SLIT1 SLIT2 SLIT3
